Gene lists read by software from the paper's tables and supplementary files (Rummagene). Names were converted to human gene symbols, whatever the organism studied; row order is not kept.

Genes (13): TCN1 FUT2 CLYBL MMACHC ABCD4 MTHFR CD320 FUT6 FOLR3 TCN2 CUBN MMUT MMAA
Column: 43856_2025_1043_MOESM4_ESM.xlsx-Sheet1-Unnamed_12

Paper: PMC12311191
